Paper: PMC10617821
Source: Rummagene, which extracts columns of genes from supplementary tables. Genes are given as human symbols even where the study used another organism, and not in the table's order.

Column: cm9-136-2621-s002.xlsx-SheetName-Unnamed_1
Caption: Supplemental Digital Content
Genes (33): ATP7A UBE2D4 CCL8 MAP2K1 VEGFA ULK2 DBH LOXL2 SLC31A1 UBE2D2 COA6 ATP7B SLC31A2 CCS UBE2D1 CD274 MAP2K2 COX11 MT2A PDE3B UBE2D3 TYR CP MT1A COX17 SOD1 SLC25A3 AOC3 ULK1 ATOX1 PDK1 SCO1 SCO2

Column: cm9-136-2621-s004.xlsx-Sheet1-Supplementary_Table_3_MicroRNA_miRNA_prediction_of_cuproplasia-associated_genes_CAGs
Caption: Supplemental Digital Content
Genes (36): UBE2D1 ULK1 CP UBE2D4 ULK2 UBE2D3 SOD1 COA6 MT-CO1 COX11 CD274 LOXL2 ATP7B MAP2K1 SLC31A2 H3C1 SLC25A3 TYR CCL8 PDK1 DBH SCO2 MAP2K2 MT1A MT2A UBE2D2 PDE3B COX17 ATOX1 SLC31A1 CCS ATP7A AOC3 MT-CO2 VEGFA SCO1
